Source: Rummagene, which extracts columns of genes from supplementary tables. Genes are given as human symbols even where the study used another organism, and not in the table's order.

Genes (6): DVL2, NIFK, LY96, S100A6, GNA12, CAT
Column: main.nxml-Table_1-Unnamed_0

Genes (6): HCLS1, DVL2, S100A6, NIFK, GNA12, HSPB1
Column: mmc1.pdf-4-Unnamed_1

Genes (111): U2AF1L4, OCIAD1, WASHC5, MAVS, H1-0, GPATCH8, MED19, DHX29, LYAR, STMN1, CYC1, NKTR, RAB27A, HSPB1, RANBP2, CAP1, MACROH2A1, VPS13C, RRS1, PRPF38B, AP3D1, HCLS1, TOMM5, HCCS, PRKAR2A, BTF3L4, MTCH2, FKBP8, ARF4, ACIN1, DDX54, SRP9, SREK1IP1, DVL2, ARF3, FTSJ3, SON, SAR1A, MTHFD1L, RSBN1L, STT3B, DVL1, HSPE1, MTX1, SRP14, TALDO1, C1orf35, TOMM20, RRP1B, NOP16, USP42, NR3C1, AHNAK, CAT, RAB35, RSRC1, EBNA1BP2, ZC3HAV1, RAB1A, GNL3, AKAP1, PYM1, HMGA1, UTP23, CBX5, HMGB1, TOMM22, ZCCHC17, GLUD1, AKAP17A, TTC1, ARPC3, SERPINB12, TXNL1, SSBP1, PLIN3, IPO7, SRRM1, NIFK, SCAF1, RNH1, CORO1A, GDAP1, TADA2B, PPIG, SPART, RHOT2, TRAP1, DCUN1D4, S100A6, CACTIN, NUMA1, PRP4K, FEN1, SP110, GNA12, RAB15, IMMT, FMR1, NOP58, MKI67, BTF3, ATAD3B, AURKAIP1, UBE2M, CA2, TPD52L2, EIF4G3, ARGLU1, DUT, HCFC1
Column: mmc3.xlsx-Filtered_data-Unnamed_3

Genes (104): LYAR, SP110, TXNL1, CORO1A, ZC3HAV1, PLIN3, HCFC1, PRP4K, NKTR, NIFK, GPATCH8, RAB27A, TPD52L2, DUT, EBNA1BP2, CYC1, MACROH2A1, GDAP1, NUMA1, SRRM1, STT3B, U2AF1L4, GNA12, S100A6, FEN1, SSBP1, DDX54, SAR1A, MKI67, STMN1, RAB35, MTX1, AURKAIP1, TOMM20, FMR1, AP3D1, UTP23, UBE2M, SON, ARGLU1, HMGB1, WASHC5, DHX29, HMGA1, GLUD1, HCCS, MAVS, DCUN1D4, ARF4, RNH1, FKBP8, VPS13C, DVL2, TOMM5, AKAP17A, IPO7, MTCH2, RAB1A, SRP9, PRKAR2A, ACIN1, TADA2B, CAP1, DVL1, SCAF1, RRS1, HSPB1, USP42, HCLS1, NOP16, HSPE1, GNL3, CAT, IMMT, RANBP2, ARF3, TTC1, OCIAD1, MED19, NOP58, AHNAK, MTHFD1L, TALDO1, BTF3L4, RSBN1L, PYM1, PRPF38B, TOMM22, RSRC1, RAB15, H1-0, ARPC3, RRP1B, SREK1IP1, NR3C1, SRP14, TRAP1, RHOT2, CBX5, PPIG, EIF4G3, ATAD3B, ZCCHC17, CA2
Column: mmc3.xlsx-Protein_localization-Unnamed_1

Paper: PMC12681554
